Gene lists read by software from the paper's tables and supplementary files (Rummagene). Names were converted to human gene symbols, whatever the organism studied; row order is not kept.

Genes (14): AHRR, ALS2CL, ATP9A, CHI3L1, CNTNAP2, CTNNA2, CYP1A1, GFI1, GNG12, KLF13, MYO1G, NOTCH1, SPATS2, ZNF710
Column: ddu739.nxml--Gene_region; supp_ddu739_ddu739supp_tables.xlsx-Table_S2-Unnamed_2; supp_ddu739_ddu739supp_tables.xlsx-Table_S3-Unnamed_2
Caption: fell below the false discovery rate (FDR) cut-off of 0.05 (Fig. 1 and Table **3**)  Differential methylation in cord blood DNA for the offspring of mothers with sustained smoking in pregnancy compared with non-smokersP-valueAHRRMYO1GGFI1CYP1A1CNTNAP2KLF13ATP9AGNG12ENSG00000225718CTNNA2NOTCH1ALS2CLCHI3L1ZNF710SPATS2

Genes (7): AHRR, ATP9A, CNTNAP2, CYP1A1, GFI1, KLF13, MYO1G
Column: supp_ddu739_ddu739supp_tables.xlsx-Table_S7-Unnamed_1
Caption: Supplementary Data

Paper: PMC4380069
